Paper: PMC11628337
Source: Rummagene, which extracts columns of genes from supplementary tables. Genes are given as human symbols even where the study used another organism, and not in the table's order.

Column: ijbsv20p6255.nxml-Table_1-Target
Genes (17): ACTB, ANXA1, CALR, CD63, CD81, CD9, FLOT1, FLOT2, FN1, GAPDH, GOLGA2, HSPA1A, LAMB2, LMNB1, PDCD6IP, SELE, UQCRC1

Column: ijbsv20p6255s1.pdf-3-GeneSymbol
Genes (9): ATP13A1, ERGIC1, KIF18B, LAPTM4A, PDE4D, SATB2, SLC25A43, TPST2, UCK2
